Paper: PMC9638095
Gene lists read by software from the paper's tables and supplementary files (Rummagene). Names were converted to human gene symbols, whatever the organism studied; row order is not kept.

Column: fpubh-10-1038017.nxml--Unnamed_1
Caption: hidden and plotted by Cytoscape, and the results of the topological analysis are shown (**Table 7**)  Information of 10 core genes after protein–protein network analysisALBEGFRHSP90AA1SRCESR1CASP3MAPK1MAPK14KDRMDM2
Genes (10): CASP3 MDM2 SRC ALB KDR ESR1 MAPK1 MAPK14 EGFR HSP90AA1
